Paper: PMC7263190
Gene lists read by software from the paper's tables and supplementary files (Rummagene). Names were converted to human gene symbols, whatever the organism studied; row order is not kept.

Column: supp_gr.256958.119_Supplemental_Table_S6.xlsx-HARs-enhancers-Unnamed_1
Caption: Supplemental Material
Genes (49): AGAP1, ARHGAP21, ASIC4, BBX, CD47, CDKL5, COX6C, DDX6, DOCK3, DUSP6, ERBB4, ETV5, HELZ, ITPR1, LIFR, MEF2C, MEGF8, MEIS2, MTR, NDUFB4, NFIA, NPAS3, NR2F1, NTM, OPCML, ORMDL1, PCDH9, PLEKHA6, POU2F2, PPP1R14A, PPP3CA, PSD3, RAB11FIP2, RNF145, RNF220, ROCK2, RPL10A, RPS19, SIPA1L3, SLF1, SOX5, SPINT2, TAX1BP1, TBR1, TMEM178A, ZBTB16, ZEB2, ZFP30, ZNF793

Column: supp_gr.256958.119_Supplemental_Table_S6.xlsx-TFs-TFs
Caption: Supplemental Material
Genes (460): ADNP, AEBP2, AHR, ARID2, ARID3A, ARID4B, ARNT, ATF1, ATF2, ATF3, ATF7, BACH1, BATF, BCL11A, BCL11B, BCL6, BCL6B, BCLAF1, BCOR, BHLHE40, BMI1, BRCA1, BRD4, CAVIN1, CBFA2T2, CBFA2T3, CBFB, CBLL2, CBX1, CBX5, CC2D1A, CDC5L, CEBPA, CEBPB, CEBPG, CHAMP1, CHD1, CHD2, CREB1, CREM, CSDE1, CTBP1, CTCF, CUX1, DACH1, DDX20, DEAF1, DEK, DIDO1, DMAP1, DNMT3B, DPF2, DRAP1, E2F1, E2F5, E2F8, E4F1, EBF1, EED, EGR1, EGR2, EHMT2, ELF1, ELF3, ELF4, ELK1, EMSY, EP300, ERF, ESRRA, ETS1, ETV4, ETV5, ETV6, EZH2, FEZF1, FOS, FOSL1, FOSL2, FOXA1, FOXA2, FOXA3, FOXK2, FOXM1, FOXP1, GABPA, GABPB1, GATA3, GATAD1, GATAD2A, GATAD2B, GFI1B, GLI4, GLIS1, GLIS2, GMEB1, GMEB2, GTF2A2, GTF2E2, GTF2F1, HCFC1, HDAC1, HDAC2, HDGF, HES1, HHEX, HIC1, HLF, HLTF, HMG20A, HMG20B, HNF1A, HNF4A, HNF4G, HOMEZ, HSF1, IKZF1, IKZF2, IKZF5, INSM2, IRF2, IRF3, IRF4, IRF5, IRF9, JUN, JUNB, JUND, KAT7, KAT8, KDM1A, KDM3A, KDM5A, KDM6A, KHSRP, KLF1, KLF10, KLF11, KLF13, KLF14, KLF16, KLF17, KLF4, KLF6, KLF7, KLF8, KLF9, KMT2B, L3MBTL2, LARP7, LCORL, LEF1, MAFF, MAFG, MAFK, MAX, MAZ, MBD1, MBD2, MCM5, MEF2D, MGA, MIER2, MIER3, MITF, MIXL1, MLLT1, MLX, MNT, MTA1, MTA2, MTA3, MXD3, MXD4, MXI1, MYC, MYNN, MYRF, MZF1, NANOG, NBN, NCOA1, NCOA3, NCOA6, NCOR1, NELFE, NFATC1, NFATC3, NFE2, NFE2L2, NFIA, NFIB, NFIC, NFIL3, NFKBIZ, NFRKB, NFXL1, NFYA, NFYB, NFYC, NKRF, NONO, NR2C1, NR2C2, NR2F1, NR2F2, NR2F6, NRF1, NUFIP1, OSR2, OVOL3, PAF1, PATZ1, PAX8, PBX2, PHB2, PHF20, PHF21A, PKNOX1, POLR2A, POLR3A, POU5F1, PPARG, PPP1R10, PRDM1, PRDM10, PRDM2, PRDM4, PRDM6, PTBP1, RAD21, RAD51, RARA, RB1, RBAK, RBBP5, RBM39, RBPJ, RCOR1, RCOR2, RELA, RERE, REST, RFX1, RFX3, RFX5, RFXANK, RNF2, RUNX1, RUNX3, RXRA, RXRB, SAP130, SCRT1, SCRT2, SIN3A, SIN3B, SIRT6, SIX5, SKIL, SMAD4, SMAD5, SMARCA4, SMARCA5, SMARCB1, SMARCC1, SMARCC2, SMARCE1, SMC3, SNIP1, SOX13, SOX5, SOX6, SP1, SP2, SP3, SP5, SP7, SREBF1, SREBF2, SRF, SSRP1, STAT1, STAT3, STAT5A, SUPT5H, SUZ12, TAF1, TAF7, TAL1, TARDBP, TBX3, TCF12, TCF7, TCF7L2, TEAD1, TEAD2, TEAD3, TEAD4, TFAP4, TFDP1, TFE3, TGIF2, THAP11, THRB, TRIM22, TRIM24, TRIM25, TRIM28, TSC22D4, TSHZ1, USF1, USF2, VEZF1, WT1, XRCC5, YBX1, YBX3, YY1, YY2, ZBED1, ZBTB1, ZBTB10, ZBTB11, ZBTB12, ZBTB17, ZBTB2, ZBTB20, ZBTB21, ZBTB25, ZBTB26, ZBTB33, ZBTB40, ZBTB44, ZBTB48, ZBTB5, ZBTB6, ZBTB7A, ZBTB7B, ZBTB8A, ZC3H8, ZEB1, ZEB2, ZFHX2, ZFP3, ZFP37, ZFP41, ZFP64, ZFP69B, ZFP91, ZFX, ZGPAT, ZHX1, ZHX2, ZIC2, ZIK1, ZKSCAN1, ZKSCAN8, ZMYM3, ZNF10, ZNF121, ZNF133, ZNF138, ZNF140, ZNF143, ZNF146, ZNF148, ZNF157, ZNF16, ZNF169, ZNF174, ZNF18, ZNF184, ZNF189, ZNF19, ZNF197, ZNF2, ZNF202, ZNF205, ZNF207, ZNF213, ZNF217, ZNF223, ZNF239, ZNF24, ZNF266, ZNF280D, ZNF3, ZNF311, ZNF316, ZNF318, ZNF324, ZNF335, ZNF341, ZNF354B, ZNF362, ZNF366, ZNF37A, ZNF384, ZNF395, ZNF398, ZNF407, ZNF423, ZNF48, ZNF488, ZNF501, ZNF507, ZNF511, ZNF512, ZNF512B, ZNF513, ZNF518A, ZNF524, ZNF547, ZNF548, ZNF558, ZNF561, ZNF571, ZNF580, ZNF592, ZNF600, ZNF610, ZNF614, ZNF621, ZNF623, ZNF624, ZNF626, ZNF629, ZNF639, ZNF644, ZNF652, ZNF654, ZNF660, ZNF662, ZNF664, ZNF687, ZNF692, ZNF7, ZNF701, ZNF707, ZNF740, ZNF766, ZNF768, ZNF777, ZNF785, ZNF791, ZNF792, ZNF837, ZNF843, ZSCAN16, ZSCAN18, ZSCAN21, ZSCAN23, ZSCAN26, ZSCAN29, ZSCAN4, ZSCAN5A, ZSCAN5C, ZSCAN9, ZXDB

Column: supp_gr.256958.119_Supplemental_Table_S6.xlsx-human-specific_genes-Unnamed_0
Caption: Supplemental Material
Genes (1406): A2M, AAK1, AARS1, AASS, ABCA2, ABCD4, ABHD16A, ABHD2, ABI2, ABL2, ABLIM1, ABTB3, ACADVL, ACAP3, ACOT11, ACSL1, ACSL3, ACSS1, ACTB, ACTG1, ACTN1, ACTR10, ACVR1C, ADAM11, ADAM12, ADAM17, ADAM28, ADCY3, ADD1, ADD3, ADGRB1, ADGRG1, ADGRL1, ADGRL3, AGAP1, AGAP3, AGL, AGO2, AGO3, AGPAT4, AGT, AHCYL1, AHI1, AHNAK, AIG1, AK1, AKAP8, ALDH1A1, ALDH1L1, ALDOC, AMER2, ANGPTL4, ANK3, ANKH, ANKRD11, ANKRD17, ANKRD28, ANKS1B, ANLN, ANP32A, ANXA6, AP1B1, AP5M1, APBB1, APLP1, APOC1, APOC2, APOE, APP, AQP1, AQP4, ARAP2, ARC, ARF5, ARFGEF3, ARHGAP21, ARHGAP24, ARHGAP26, ARHGAP35, ARHGAP4, ARHGAP44, ARHGAP5, ARHGDIA, ARID1A, ARID1B, ARID4A, ARID5B, ARIH1, ARL4C, ARL6IP1, ARPP19, ARPP21, ASGR1, ASIC1, ASIC4, ASPH, ATCAY, ATG12, ATG4C, ATM, ATN1, ATOX1, ATP10B, ATP13A2, ATP1A1, ATP1A4, ATP1B1, ATP1B3, ATP5IF1, ATP5MC2, ATP5ME, ATP5MJ, ATP5PF, ATP6AP1, ATP6V0C, ATP6V1B2, ATP6V1G2, ATP6V1H, ATP8A1, ATP8A2, ATP9A, ATRNL1, ATXN1, AUP1, AXL, B2M, B3GALT5, B3GAT2, B4GALNT4, BAIAP2, BAIAP3, BBX, BCAS1, BCAT1, BCAT2, BCL11A, BCL11B, BCL2L2-PABPN1, BCO2, BDP1, BEX1, BEX3, BEX4, BEX5, BHLHE41, BIN1, BLCAP, BMERB1, BMPR1B, BMPR2, BNIP3, BRD3, BRF1, BRI3BP, BRSK1, BSCL2, BSG, BTBD3, BTF3, BZW1, C12orf76, C14orf132, C3, CA12, CA2, CACNA1A, CACNA1B, CACNA1C, CACNA1D, CACNA1E, CACNA2D1, CACNB4, CACUL1, CADM1, CADM2, CADM4, CAMK1D, CAMK2D, CAMK4, CAMKK1, CAMKK2, CAMKV, CARNS1, CBX5, CBX6, CC2D1A, CCDC14, CCDC50, CCDC66, CCDC82, CCDC88A, CCDC88C, CCND2, CD151, CD163, CD22, CD300A, CD47, CD63, CD81, CD82, CD83, CD9, CDAN1, CDC50A, CDH13, CDK13, CDK16, CDK6, CDKL5, CDS2, CELF1, CELF2, CELF3, CELF4, CEND1, CENPS-CORT, CEP162, CEP170, CERCAM, CERS6, CFD, CFLAR, CHD4, CHD7, CHD9, CHGB, CHKA, CHN1, CHPT1, CHRNA3, CIRBP, CLASP1, CLASP2, CLIC1, CLK1, CLMN, CLMP, CLOCK, CLSTN3, CLU, CLVS2, CMTM4, CMTM5, CNBP, CNDP1, CNDP2, CNKSR2, CNRIP1, COCH, COL11A1, COL11A2, COL16A1, COL20A1, COL5A3, COL9A1, COL9A2, COL9A3, COLGALT1, COPRS, CORO6, COX17, COX6C, COX7A1, CPE, CPEB3, CPEB4, CPLX1, CPLX2, CRACDL, CREB5, CREG2, CRHBP, CRIM1, CRMP1, CRYAB, CSAD, CSF1R, CSPG4, CSPG5, CSRNP3, CSRP1, CSTB, CSTF3, CTIF, CTNNB1, CTSF, CTSL, CTXN1, CUTA, CUX1, CX3CL1, CYBA, CYC1, CYFIP2, CYLD, CYP39A1, CYRIA, DAD1, DBI, DBN1, DBNDD2, DCLK1, DCTN3, DCTN5, DCX, DDIT3, DDIT4, DDR1, DDRGK1, DDX17, DDX24, DDX39B, DDX5, DDX6, DENND1B, DGCR2, DGKB, DGKE, DGKH, DGKI, DGKZ, DHCR24, DHDDS, DHX15, DICER1, DIPK1B, DIRAS2, DIXDC1, DLG1, DLG2, DLGAP1, DLX1, DMTN, DMXL2, DNAJB14, DNAJB2, DNAJB6, DNAJC10, DNAJC7, DNER, DNM3, DOCK3, DOCK7, DOCK9, DPF3, DPH6, DPP10, DPYSL2, DRAP1, DSCAM, DST, DTNA, DUSP10, DUSP23, DUSP6, DYNC2LI1, DYNLRB1, E4F1, ECE1, ECE2, ECHDC2, EDC4, EDIL3, EDNRB, EEF1A2, EFHC1, EFR3A, EFR3B, EGR1, EIF1B, EIF4A1, EIF4A2, EIF4G1, ELAVL2, ELAVL3, ELK4, ELP2, EMC10, EML4, EML6, EMX2, ENAH, ENC1, ENO1, ENPP4, EPHA4, EPHB6, EPN2, ERBB3, ERBB4, ERMN, ESF1, ETFB, ETNPPL, ETV5, FADS2, FAIM2, FAM107A, FAM107B, FAM163B, FAM171B, FARP1, FASN, FAT2, FBXL17, FBXL20, FBXO21, FBXO3, FBXW7, FCER1G, FEZ2, FGF12, FGF14, FIGN, FLRT2, FMC1-LUC7L2, FMNL2, FNBP1L, FNBP4, FNIP2, FOS, FOXG1, FOXP1, FRMD4A, FRMPD4, FRRS1L, FRY, FRYL, FSAF1, FTCD, FTH1, FUS, FUT9, FYB1, FYN, FZD3, G3BP2, GABARAPL1, GABBR1, GABBR2, GABRA1, GABRA2, GABRA4, GABRB2, GABRG3, GADD45G, GALNT17, GAN, GAP43, GAS7, GDI1, GFAP, GFOD1, GFRA2, GGA2, GJA1, GLDN, GLG1, GLTP, GNAI3, GNAO1, GNAQ, GNAS, GNG2, GNG3, GOLGA3, GOLGA4, GOLGA7B, GOLGB1, GOSR1, GPALPP1, GPAM, GPATCH2L, GPM6A, GPNMB, GPR137, GPR155, GPR17, GPR37, GPR37L1, GPS1, GPX4, GRAMD1B, GRB2, GRIA2, GRIA4, GRID2, GRIK3, GRIN1, GRIN2C, GRINA, GRIPAP1, GRK3, GRM1, GRM3, GRM5, GSN, GSTP1, GUCY1A2, GUK1, GULP1, HABP4, HAMP, HAPSTR1, HCN2, HCST, HDDC2, HECW2, HELZ, HEPN1, HERPUD1, HES1, HHATL, HHIP, HIP1R, HIVEP2, HLA-DPB1, HNRNPDL, HNRNPH1, HNRNPU, HOOK2, HOPX, HP1BP3, HPCAL1, HPCAL4, HRH3, HS6ST3, HSD11B1L, HSF4, HSP90B1, HSPA2, HSPA4L, HSPA8, HSPB1, HSPH1, HTD2, HTRA1, HYCC2, HYPK, IAH1, ICA1L, ID2, IFI27L2, IFI30, IFIT3, IFNGR1, IGF1, IGFBP5, IGSF10, IL10RA, INF2, INKA2, INO80D, INPP4A, INPP5D, INSIG1, INSR, INTS1, IP6K1, IPO9, IQCE, IQCJ-SCHIP1, IQCK, IQSEC2, IREB2, IRF8, ITGAX, ITM2B, ITM2C, ITPK1, ITPR1, ITPR2, ITPRID2, IVD, IVNS1ABP, JUNB, KALRN, KANK4, KAZN, KCNAB2, KCNB1, KCNIP2, KCNJ3, KCNJ6, KCNMA1, KCNN3, KCNQ2, KCNQ3, KCNT1, KCTD16, KCTD17, KCTD2, KDM4B, KDM4C, KHDRBS3, KIAA0408, KIAA0513, KIAA0930, KIAA1549L, KIDINS220, KIF1A, KIF1B, KIF3C, KLC2, KLF12, KLF5, KLF6, KLF8, KLHL6, KLK6, KMT5B, KPNA6, KRTCAP2, KSR2, KTN1, L1CAM, LAMP1, LAMTOR4, LANCL1, LARP7, LCOR, LDHB, LDLRAD4, LGI1, LGI3, LGMN, LHPP, LHX1, LIFR, LIMCH1, LIMD2, LINGO1, LMBRD2, LMCD1, LMTK3, LNPEP, LNX1, LONP2, LONRF2, LPAR6, LPCAT2, LPIN1, LRATD1, LRCH3, LRP1, LRP12, LRPPRC, LRRC4C, LRRC7, LRRK2, LRRTM4, LSAMP, LSM7, LSS, LST1, LUC7L3, LY6H, LZTS1, M6PR, MACF1, MACROD2, MAG, MAGI1, MAGI2, MAL, MAL2, MAN1A2, MAN1B1, MAP1A, MAP1B, MAP1LC3A, MAP2, MAP2K6, MAP3K13, MAP3K2, MAP3K9, MAP4K4, MAP7, MAP7D1, MAP7D2, MAPK11, MAPK8IP1, MAPRE3, MARCHF1, MARCHF6, MARCKSL1, MAST3, MBD5, MBNL1, MBP, MCL1, MDH1, MDM4, MDP1, ME2, MECP2, MEF2C, MEGF8, MEIS2, MFGE8, MFSD6, MGAT1, MGAT4A, MICAL3, MICOS10, MICOS13, MID1IP1, MIF, MKLN1, MKNK1, MLC1, MLLT6, MLXIP, MMD, MMP16, MOBP, MOG, MOK, MORF4L1, MORF4L2, MOSMO, MPHOSPH8, MRPL1, MRPL28, MRPL38, MRPL51, MRPS5, MRTFB, MS4A6A, MSI2, MSR1, MT1F, MT3, MTCH1, MTPAP, MTR, MTSS2, MTURN, MXD4, MXI1, MYBPC1, MYEF2, MYO10, MYO5A, MYO9A, MYO9B, N4BP2L2, NAA25, NAA38, NAGPA, NALF1, NAP1L1, NAP1L3, NAP1L5, NAT9, NAV1, NAV2, NBEA, NCALD, NCOA7, NCOR2, NDRG1, NDRG2, NDRG4, NDUFA12, NDUFA5, NDUFA6, NDUFAF8, NDUFB1, NDUFB10, NDUFB4, NDUFB9, NDUFS1, NDUFS3, NDUFS6, NEBL, NECTIN3, NEFL, NEGR1, NEK10, NELFA, NELL2, NEU4, NEURL1, NEURL4, NEUROD2, NFASC, NFAT5, NFE2L1, NFIA, NFKBIA, NGRN, NHLRC3, NICOL1, NKTR, NLRP1, NME1-NME2, NME7, NMNAT2, NOP10, NOVA1, NOVA2, NPAS2, NPAS3, NPAS4, NPDC1, NPEPPS, NPTN, NPTX1, NPY, NQO2, NR2C1, NR2F1, NR4A1, NRCAM, NRIP3, NRXN1, NRXN2, NRXN3, NSG2, NSMF, NSUN6, NTM, NTRK2, NTRK3, NUAK1, NUCKS1, NUDT21, NUDT3, NUFIP2, NUP58, NUPR1, OAF, OAZ1, OBSL1, ODF2L, OFD1, OGDHL, OGFR, OGFRL1, OLFM2, ONECUT1, ONECUT2, OPALIN, OPCML, OPRL1, ORMDL1, OST4, P2RX7, PACSIN1, PADI2, PAG1, PAK3, PALD1, PALLD, PAPSS2, PAQR8, PARP14, PATJ, PBX1, PBXIP1, PCBP1, PCBP4, PCDH15, PCDH17, PCDH7, PCDH8, PCDH9, PCM1, PCMT1, PCMTD2, PCNX1, PCP4, PCSK1N, PCSK7, PCYOX1, PDE10A, PDE1A, PDE1B, PDE1C, PDE4A, PDE4DIP, PDIA2, PDIA6, PDLIM3, PDXP, PDZD2, PDZD7, PEG10, PER1, PEX5L, PFDN5, PFKFB2, PFKFB3, PFN1, PGAP1, PGAP4, PHACTR1, PHC2, PHF14, PHGDH, PHLDA1, PHYHIP, PIAS2, PICK1, PIK3C3, PIK3R1, PIP4K2A, PIP4P2, PKN2, PLAUR, PLD3, PLEKHA6, PLEKHD1, PLEKHH2, PLEKHO1, PLIN2, PLIN3, PLLP, PLP1, PLPP5, PLPPR4, PLXDC2, PM20D2, PMEPA1, PMM1, PNISR, PNMA1, PNMA2, PNPT1, PODXL2, POLR1D, POLR2E, POLR2F, POLR2I, POMP, POU2F2, POU3F4, PPFIA3, PPFIA4, PPIG, PPM1B, PPM1K, PPM1L, PPP1CB, PPP1R14A, PPP1R1B, PPP1R3E, PPP2R5D, PPP3CA, PRDX1, PRDX2, PRDX6, PREX1, PRKAA2, PRKACB, PRKCA, PRKCB, PRKCG, PRKCZ, PRMT1, PRMT2, PRNP, PROX1, PRP4K, PRPF38B, PRPF6, PRRC2C, PRUNE2, PSAP, PSAT1, PSD3, PSMA7, PSMB10, PSME2, PTAR1, PTBP3, PTCD3, PTCH1, PTK2, PTN, PTPN4, PTPN5, PTPN7, PTPRD, PTPRN, PTPRN2, PTPRT, PUM2, PWWP3A, PXK, QDPR, R3HDM2, RAB11FIP2, RAB11FIP4, RAB14, RAB24, RAB34, RAB3A, RAB3C, RAB3GAP1, RAB3IP, RABAC1, RABGAP1L, RAC1, RAD21L1, RALYL, RAMP1, RAP1GAP, RAPGEF1, RAPH1, RASAL2, RASD1, RASGRP1, RASSF2, RASSF7, RBFA, RBFOX1, RBFOX2, RBM26, RBM33, RBM4, RBM6, RDH5, REEP1, REEP2, REEP3, REEP5, REX1BD, RFX3, RFX4, RGCC, RGL2, RGS1, RGS11, RGS2, RGS9, RHOB, RHOBTB3, RHOU, RIC3, RICTOR, RIF1, RIPOR1, RNASE1, RNASEK, RNASET2, RNF112, RNF13, RNF145, RNF150, RNF213, RNF220, RNF40, RNMT, RNPC3, ROBO2, ROCK2, ROGDI, RORA, RPH3A, RPL10A, RPL11, RPL14, RPL19, RPL28, RPL31, RPL35, RPL36A, RPL5, RPL7L1, RPL8, RPL9, RPLP2, RPS11, RPS19, RPS21, RPS24, RPS27L, RPS29, RPS5, RPS6, RPS6KA2, RPS6KA5, RPS9, RRBP1, RSKR, RSRP1, RTF1, RTN1, RTN4, RTTN, RUBCN, RXRA, RYR3, S100A1, S100A13, S100A6, S100A8, S100A9, SAMHD1, SBF2, SCAI, SCAP, SCD5, SCG5, SCGN, SCN8A, SCPEP1, SDC3, SDHC, SEC11C, SECISBP2L, SELENOH, SELENOM, SELENOP, SELENOW, SEM1, SEMA5A, SEMA6A, SEMA6D, SEPTIN4, SEPTIN5, SERP1, SERPINE2, SERPINF1, SERPINI1, SESN3, SEZ6, SF3B1, SFPQ, SFXN1, SFXN5, SGIP1, SGK1, SH3BGRL3, SH3RF2, SH3TC1, SH3YL1, SHANK2, SHFL, SHPRH, SIPA1L2, SIPA1L3, SIRPG, SIX3, SLAIN1, SLC11A2, SLC14A1, SLC17A7, SLC1A2, SLC1A3, SLC24A2, SLC24A3, SLC25A22, SLC25A29, SLC25A37, SLC25A6, SLC35E3, SLC35F1, SLC38A1, SLC38A2, SLC44A1, SLC44A2, SLC4A3, SLC4A8, SLC5A11, SLC6A1, SLC6A17, SLC6A20, SLC6A7, SLC7A11, SLC8A1, SLC9A7, SLCO3A1, SLF1, SLIRP, SLIT1, SLITRK5, SMAD2, SNAP25, SNAP91, SNRNP70, SNRPG, SNTG1, SNU13, SNX27, SOBP, SORBS2, SORCS1, SORL1, SORT1, SOX4, SOX5, SOX8, SPAG9, SPG7, SPI1, SPINT2, SPOCK1, SPOCK2, SPP1, SPPL3, SPRING1, SPSB3, SPTBN1, SRCIN1, SREBF1, SREBF2, SRGAP1, SRGAP3, SRP14, SRSF1, SRSF11, SRSF2, SRSF7, SSBP2, SSR1, SST, ST3GAL5, ST8SIA1, ST8SIA3, ST8SIA5, STAB1, STARD3, STARD7, STAT2, STIP1, STK11, STMN1, STMN2, STMN4, STOX2, STRAP, STRN3, STX16, STX1B, STXBP1, STXBP6, SUB1, SUGP2, SUSD6, SV2C, SYN1, SYNDIG1L, SYNGR1, SYNJ2, SYNPO, SYNPR, SYT1, SYT11, SYT12, SYT13, SYT14, SYT2, SYT4, SYT5, SYT7, TAC1, TALDO1, TANC2, TAOK1, TAOK3, TARBP1, TAX1BP1, TBC1D24, TBR1, TCF25, TDG, TERF2IP, TESC, TESPA1, TF, TGOLN2, THEMIS2, THRA, THSD7A, TIA1, TIMP1, TIMP2, TJAP1, TJP2, TKT, TLE4, TLR2, TM7SF2, TM9SF3, TMA7, TMEM106B, TMEM120B, TMEM144, TMEM145, TMEM165, TMEM178A, TMEM181, TMEM245, TMEM258, TMEM63A, TMEM67, TMIGD3, TMT1A, TMTC1, TMX4, TNFRSF1B, TNR, TNRC6B, TOB1, TOMM7, TOR1AIP2, TPCN1, TRAF4, TRAK2, TRANK1, TRAPPC1, TRIM2, TRIM33, TRIM39, TRIO, TRMT9B, TRPM2, TRPM3, TRPS1, TSLIG3B, TSPYL4, TTC14, TTC19, TTF1, TTLL7, TTYH2, TUBA1B, TUBB, TUBB4A, TUBE1, TXNL1, TYMP, UBA52, UBE2W, UBN2, UBQLN1, UBR3, UBXN1, UBXN4, UCHL1, UGCG, UGT8, ULK1, UNC13A, UNC5C, UNC80, UPF2, UPF3A, UQCRC1, USP22, USP36, VAMP2, VAMP8, VCAN, VEGFA, VPS13A, VPS53, VSIG4, VWA1, VXN, WASF1, WDR6, WIF1, WIPF2, WIPF3, WSB1, XAF1, XKR4, XRCC5, YIPF4, YPEL3, YWHAE, YWHAZ, ZBTB16, ZBTB20, ZBTB44, ZBTB47, ZC3H8, ZDHHC14, ZDHHC20, ZDHHC21, ZEB2, ZFHX4, ZFP30, ZFP36, ZFP36L1, ZFP36L2, ZFYVE16, ZIC2, ZKSCAN1, ZMAT3, ZNF207, ZNF273, ZNF280D, ZNF385B, ZNF395, ZNF451, ZNF462, ZNF502, ZNF638, ZNF793, ZNF827
